Paper: PMC8689140
Gene lists read by software from the paper's tables and supplementary files (Rummagene). Names were converted to human gene symbols, whatever the organism studied; row order is not kept.

Column: fphar-12-770377.nxml--Isoenzyme
Caption: for metabolic phenotyping using chemical inhibitors in HLMs and rhCYP isozymes. As presented in **Table 4**  Relative contribution of individual cytochrome P450 isoforms to generation of the metabolites M403 (mono-oxidized product), M373 (demethylated product), and M385 (dehydrogenated product) from (+)-9-trifluoroethoxy-α-dihydrotetrabenazine [(+)-13e] in human liver microsomes and recombinantly expressed cytochrome P450 (rhCYP) isozymesKindsM403CYP1A2CYP2B6CYP2C8CYP2C9CYP2C19CYP2D6CYP3A4
Genes (7): CYP2B6, CYP2C9, CYP2D6, CYP2C19, CYP2C8, CYP3A4, CYP1A2
